Gene lists read by software from the paper's tables and supplementary files (Rummagene). Names were converted to human gene symbols, whatever the organism studied; row order is not kept.

Genes (107): CNR2, DSG1, DENND5B, PLA2G4E, VIL1, GRIN2D, CCR6, DNAJC6, NAP1L2, TLX3, CARMIL2, OSTN, SSPN, NUGGC, STAP1, CSRP2, SOX5, JAM3, PAX5, GPR15LG, UTS2B, SNX25, OCA2, SUSD4, AICDA, STAMBPL1, DEFB103A, SIGLEC6, TNFRSF13B, SPON1, NTRK2, FOXD1, DEFB103B, CARD11, CCBE1, GLS2, POU2F2, PLP2, EVPLL, IL7, BAG2, IKZF3, CACNG4, STXBP5L, LTA, CCL13, KLF12, C12orf42, MCHR1, TBX21, SPRR2F, MT1B, GPR18, SPRR2D, KCNMB4, CALML5, P2RX5, RHBDL3, MMP7, ZNF730, KRTAP3-1, NMUR2, TCL1A, IGDCC4, LCE2B, NDRG1, CHI3L2, AFF3, CYP2C19, FOXN1, IL36RN, FCRL5, SLC6A7, CR2, SLC7A10, SCN3A, MS4A1, SETBP1, MNX1, KCTD15, FUT8, GPC3, SLC9A5, BANK1, FMO2, GCKR, BEND4, ID2, SPX, RAB3C, IGFBPL1, TNFRSF13C, EMILIN1, TMEM200C, TBX18, GJB6, FCRL4, TMEM145, FCRL1, SLC16A8, TBC1D9, EBF1, POU2F3, HHEX, COL4A2, LGALS7B, LSAMP
Column: 12866_2025_3922_MOESM4_ESM.xls-Supplementary_Table_4-Unnamed_2

Paper: PMC11963661
